Paper: PMC13717923
Gene lists read by software from the paper's tables and supplementary files (Rummagene). Names were converted to human gene symbols, whatever the organism studied; row order is not kept.

Column: v1.xml--Gene
Genes (23): FOXA1, SOX10, SYP, FOXM1, COL1A1, RUNX2, CCNA2, ALPL, TUBB3, SPP1, NEUROD1, MAP2, MIDEAS, MKI67, PRRX1, SYN1, ZEB1, SP7, ACTB, SNAI2, CDKN1A, IBSP, ZEB2
